Paper: PMC12721900
Source: Rummagene, which extracts columns of genes from supplementary tables. Genes are given as human symbols even where the study used another organism, and not in the table's order.

Column: jci-136-187998-s155.pdf-11-253_Transcriptional_regulators_H-Me_vs_control_LFC_0
Genes (6): ZNF146 ZNF724 GATA3 SMARCC1 THAP1 ZNF608

Column: jci-136-187998-s159.xlsx-EME_WTvsMUT_Fragpipe-Gene; jci-136-187998-s160.xlsx-EME_WTvsbeads_Fragpipe-Gene
Genes (957): ZNF608 LMNB1 DEK MATR3 DR1 WDR5 NPM3 IGF2BP3 STT3A RBBP6 RPS3 BEND3 RPS9 C19orf53 APOH POLR1B CMAS EIF3CL EIF5 MTA1 MT1E SPARCL1 NFIA UQCRC2 NAIF1 PDCD11 MYC PRPF31 SMARCA4 IGFBP4 PARP1 ZNF384 PRPF38A ZNF598 RPA3 EEF1B2 CHMP4B STK26 EHMT2 TOP2A APOC3 SLC25A11 ARR3 SUMO1 NUMA1 RECQL HNRNPDL UTP25 TPM4 RRBP1 DDX47 INTS7 TIMP2 CBFA2T3 ILF3 RNF2 POSTN NACA KRT6B WT1 ALYREF CBX5 IKZF1 NOP58 BRD4 SMARCB1 ISL2 PURB SRRM1 HNRNPR POLR1A TOP1 PHB2 DNAJA3 NUCLEOLIN CD44 SMARCAL1 TUBB1 IMMT PRSS3 HNRNPUL1 ZNF644 APOE MCM7 ASS1 BCLAF1 ZNF740 EHBP1 DIDO1 TCF4 RPL5 SCD TOMM20 AFP ZNF281 PAF1 VTN ANP32A NFIL3 RANGAP1 HMGA1 PHF5A MTPAP PRC1 ERH CFDP1 SF3B6 RPL29 THOC3 H3C12 MCM3 IFI16 CCDC124 HNRNPM PSIP1 VRK1 GALNT7 MTNAP1 HSPA1A RMI1 YWHAE THBS1 TTF1 GTF2F2 H3-3B MBOAT7 EP400 RPL24 DNAJB6 DYNC1H1 RREB1 POLR1E RUNX3 MYO1G RPS25 SNRNP27 TPI1 CKAP2 RPS5 NUCKS1 KIF22 C4A CTR9 SNRPE ARGLU1 EIF5A SRSF1 EFTUD2 CEBPB CNBP FBL GATAD2A VNN1 SIN3A RHOD TF GRN LYL1 SKI XRCC1 F2 API5 AFM FBLL1 SYNCRIP LIMD2 RBM15 ILF2 ATF2 MGAM SF1 MKI67 HACD3 EZR RBM39 RCOR1 SSBP2 GATA3 BARD1 SERPINF2 CAPZA2 CBFA2T2 RFC4 ACTA2 NOC2L PKM TNPO2 ZNF148 HNRNPLL KLKB1 NOP2 SART1 PPP1CA PDS5B THOC2 KIAA1143 DDX18 OCIAD2 PPIG HP1BP3 SUPT5H TUBB6 COL3A1 AKR1C4 CENPS RPS19 HNRNPH1 PTDSS1 CHD1L DIMT1 F11 THAP4 BANP RPL3 DDX21 HBD MIDEAS SNRPB DYNLL1 HINT1 SKP1 B4GAT1 NSD3 RPS21 POLD3 MAP7D1 RPS2 TRERF1 FARSA DNAJC9 THBS4 EMD DCD ESCO2 HNRNPA0 ZCCHC17 ART4 ZNF451 BAZ1B PLXNB2 EIF2S2 UHRF1 WRN F9 SRFBP1 CPSF6 POLR1G ITIH2 CBX4 KRT10 DKC1 COL1A2 MGA MICOS13 TRIR MYBPC3 CLEC3B SUMO2 CBFB NONO SLU7 P4HB GAPDH GNL3L SLC25A10 COL11A1 SET NR2C2 DSC1 MTCH2 HGFAC ZNF521 PTMA RPL10 C7 RPS23 RPS19BP1 RBM26 GSN CEBPZ TUBB4B EIF1AY BRD2 ALB RBP4 DHCR7 CKAP2L ATP5F1C RPS16 LDHB SRSF4 NHERF1 GSR BBX MYL6 CDH5 SP2 TCF7L2 LRRC59 SPEN RPA2 DDX1 KPNB1 THYN1 HPX RPS6 TCF12 ARHGAP15 RANBP1 ITIH3 SLC25A12 TREX1 KRT2 IKZF2 SERPINC1 FASTKD5 CWC22 TNFSF14 PCGF6 ARHGEF12 MECP2 MYOC VRK3 U2AF1 SERPINA7 CP PLEC RPL18 ARID1A STT3B TLN1 VEZF1 MLF2 ACTR1B PHF8 FLYWCH1 ZNF724 TUFM H2BC5 RING1 PHC2 ZMYND11 NUDT21 TMX1 RFC1 SMARCC1 PCNA SRSF7 MYBBP1A CBX3 SF3A2 DOCK2 MLLT1 MYB SFPQ NPM1 DDX17 HMGN1 SPP1 A2M NAT10 PTMS PPP1R10 CALR ZRANB2 EFEMP1 POLR2E ZNF146 RPL37 HARBI1 RPL21 RSL1D1 RPS10 RGN RPL13 CDC5L HSPA9 THRAP3 ZC3H11A SAFB PFN1 C8A VNN2 SRSF6 WDR1 CHMP3 ITIH4 MAPRE1 BCL11B RPL34 MRPL12 APOBEC3C ZNF292 PURA PCBP1 SF3B3 MCM10 KHDRBS1 PRPF40A RPL7A HSP90AB1 RAC2 SARNP FUS ACACA LTF QSER1 MSANTD4 PABPC1 RCC2 HSPA8 ACIN1 SNRPB2 AKAP8L EXOSC10 SUN1 EEF1A1 RNASE4 PFKM GC RALY SF3B2 DNAJA2 RPS14 HSP90B1 GAR1 UBP1 SNRPD1 RPL11 LRP1 SGO2 HSP90AA1 CAPN1 SSRP1 KIF18A KPRP LBR RPL27 POLDIP3 HSPA5 FANCM CREB1 RPS4X MRTO4 MPG HMGB1 PDS5A ACOT8 TCF3 CHAMP1 RTF1 APTX EIF5B TRA2B AHSG H1-3 HDAC1 EIF2S3 DHX37 RPS13 SNRNP200 DDX52 RBM25 RUNX1 SAMD1 NFATC2 HNRNPC ZFP91 KRT5 FMOD MCM2 HNRNPA1 ATP5PB H1-10 B3GALT6 DHX15 SUB1 YY2 SP3 ATP5MG PDIA3 COL1A1 CDK11B ATF3 ATF1 LUC7L SP1 RIF1 PHF3 NHP2 MT2A CDSN ZNF48 CFI SMC2 KRT6A C3 GRSF1 TMOD2 RPL7 LUC7L3 FRG1 C1orf35 FBXL20 FBLN1 KIFC1 CLASP1 RPL37A DSP PPP1CC DDX23 COPB1 PELO HIGD1A HMGB3 SRSF10 SRSF5 SRBD1 ELF1 C1R KLHL7 RPLP1 ACTB KPNA2 RPL35 ANP32B FAU FIP1L1 CTSV RBPJ HNRNPD POLR2H NUP98 PRDX6 RFC2 TOP2B TFDP1 ZFP69B THAP1 EIF4H TCEA1 RCN2 RUNX2 EEF1E1 SACS RB1 CFL1 IGF2 RPS27 NUP214 KRT16 PUF60 H2AX RBM14 LUM LYAR WDR76 MDC1 RPS8 DDX5 RPS11 PDIA4 ZNF768 DLGAP5 SSB CEBPG BTF3 DDX39A ZNF66 HMGN4 PLK1 ZKSCAN8 PCGF1 RPS7 KRT14 RPL28 HMGN5 TMTC2 EEF1D MSN LUC7L2 PRPF38B TRIP12 VDAC2 BCAS2 CDCA2 CDH13 DHRS2 ZNF276 ZKSCAN1 MSH6 UBE2E3 DNTTIP1 SPARC DHX36 EEF1G HABP2 C1QTNF3 ATAD5 PARP2 WIZ RPL22L1 RACGAP1 RPL31 BEND5 VPS72 ABCE1 CALML5 CLEC11A FUBP1 ETS1 RPS27A GGH TGFBI TUBA1A BCOR SENP1 RAD51AP1 HSPB1 SMC4 HMBOX1 RPL4 AMY2A TUBGCP2 RPN2 EIF4B GFI1 FGB CHCHD3 ATAD3A STMN1 MAZ STIM2 SSBP3 OTX1 NOL7 KIF23 DDX42 DARS1 HLTF PARK7 RANBP2 SPP2 AKR1A1 TDP1 SRSF11 SSBP4 RPL18A TUSC3 NKX2-5 TUBB LCAT NOL4 PHF6 RPS3A FHAD1 TCERG1 ZC3H15 ACTG1 GATA2 SRRT DDOST VIM RPL8 LEO1 MSANTD3 TFAP4 KDM1A AHCY TOP3A TMSB4X CENPV RRP1B HNRNPAB HNRNPA3 HMGN2 H1-4 ACAN PRKDC EHMT1 TERF1 FAM133B APEX1 HNRNPK ACTL6A RPL23A TMEM205 CTCF PPM1G TG MBD4 ARL6IP4 CEBPA DDX3X SNRNP70 CUL1 KRTDAP PLG NOP56 PHF2 LMO2 DDX39B ATP5F1B PHGDH IGFBP2 CHD4 RPL36A APOA4 RPL38 XRCC5 CHD6 SPINK6 KDM2B YY1 RNF168 SAP18 NSD2 NAA16 JARID2 CAP1 RRP1 NCAM1 TARDBP RRP9 RBMX C9orf78 RBBP4 MCCC2 NCKAP1 RPL23 P4HA1 DNMT1 NASP USF1 TXN PA2G4 DDX46 TASP1 CHD3 PRSS2 RPL10A ENO1 IKZF5 RPL27A BANF1 COL2A1 CPQ NOB1 AGAP2 GTF2F1 ATP2A2 UBTF SNRPA COX6C RPL14 ZNF638 ORC1 PRPF6 IFT172 MRM3 GTF2I AFG3L2 S100A8 MDN1 ECM1 CKAP5 ETAA1 ETV6 H1-2 ACSL4 SSBP1 PTGES3 MCCC1 PRDM11 PGAM5 TPX2 GTF2IRD1 TCOF1 APOM MSH2 KRT17 IGF2R LTBP4 PDIA6 PCCB SF3B1 U2AF2 MCM6 HCLS1 MCM5 RNPS1 ZNF143 SNW1 COL6A1 CALM1 LIN28B MSL2 LMNB2 HSPG2 HBA2 LEF1 HDGFL3 IWS1 TUBA4A CNTN1 KAT8 BAHCC1 NFKB1 LDB1 MARK3 KRT1 HIRIP3 RPL17 KIF2C OMD NOLC1 ANP32E TAL1 TMPO EEF2 PCCA ITIH1 SNRPD3 GLYR1 SRSF3 SLC25A6 RFC5 ZNF512B GOLM1 L3MBTL2 SUPT16H NUP93 CORO1A DPF2 RCC1 XPO1 CAND1 XRCC6 RBM8A CHAF1A PPIA MAX SLC25A3 SRSF2 GPATCH4 MAT1A PCBP2 KRT9 RBM5 ELOC SLC25A5 KDM4B MT-CO2 RFC3 RAN CBX2 BRD3 H1-0 NOL6 RPL22 AHCTF1 HNRNPU RPS18 F5 COL5A1 INIP RPN1 SLC25A1 RSRC2 SSR3 GPX3 HNRNPUL2 XPC PCNP TMA16 BLM MSL1 HNRNPA2B1 H1-5 C9 SLCO2A1 TFAM ZC3H8 ICOSLG PDCD5 FLG2 YWHAZ CHD8 CLIC1 YWHAG SNRPD2 BRD9 ZCCHC9 HDGFL2 POLR1D COMP ATP5F1A MTDH DDX41 RPA1 POLR1C SMC1A NUSAP1 RMI2 C8B ATOH1 SHTN1 SLTM PNISR COX15 TERF2 HMGB2 PRPF19 SMARCA5 SERBP1 SERPINF1 YBX1 HTATSF1 HSPD1 SMPD4 RPL32 C5 H2AZ1 CNPY2 CDC73 FEN1 ADH5 TCF7 KIF4A YBX3 MAGT1 ZNF428 L3MBTL3 UBA52 CACNA2D1 ZC3H18 NFATC1 TMCO1 HNRNPF MAP2K7 BZW2 HNRNPL DAG1 CDC37 NOM1 WBP11 LIG3 YAF2 ATP5IF1 PDAP1 ZBED5 PCDH12 HRNR HACD2 HDGF FN1 EIF4A1

Column: jci-136-187998-s161.xlsx-Flag-ETS1_vs_vector-Gene
Genes (1095): PFKL ZFP91 RHOH RPL18A TAF12 TIMM50 KPNB1 H1-5 ZNF555 KRT2 RASAL3 ACLY SPRR2E CHD4 NSUN5 GPX1 RPS26 TMPO RAMAC PML ZNF408 SNRPC TUBA1A PIP4K2A CCAR1 PPA1 SUB1 ATP23 H1-3 SUPT7L C11orf98 RPL12 HMGN2 ZC3H4 TMEM41A PFDN2 SEC61B DKC1 COL5A3 GRWD1 SNUPN ABHD18 RBMX2 POLD1 LRRC59 UTP23 CHERP CAD RFC3 SRPRB RBM33 VIRMA RPL28 MRPL4 CCDC93 EEF2 CPSF1 PABPC1 EGFL7 ZNF219 SRSF7 PHC2 SPECC1 RPS11 ZNF768 FLNA FAM32A RREB1 NCBP3 GAR1 DDX3X PRPF38B CIRBP SF3B4 CCAR2 FAM111A PSIP1 VAPA SRP9 METTL3 ABCD3 TUT4 ZNF512B GPATCH1 HDGF TCF20 HNRNPA3 CTSZ H3-3A GTSE1 MTHFD2 TMEM33 NOC4L SNRPB ACIN1 RPL26 DSP PHKB RCC2 STAU1 PTBP1 MACROH2A1 MYH9 ZNF281 CTU1 TADA3 PDIA6 GLRX FMNL1 THRAP3 AKAP8 PHKG2 RPLP2 H2AX KRT6B RPL10A MARCHF7 KPLCE HDAC1 SYNCRIP DUT TAF9 ZNF575 NUP153 SCCPDH CRY1 EXOSC2 RHOG RPL17 S100A8 LUC7L3 PRR14L CISD2 EHMT2 SFPQ TSR3 NEK1 RPL24 NONO CAPZB RPS15A HNRNPDL NET1 RPL7 YWHAB BYSL CRKL SCD5 C8orf33 MAP7D1 KRT10 SPN ALMS1 EWSR1 MYBBP1A LASP1 ZNF580 MRPS16 ARID1A FAU NOLC1 NSUN2 C1orf35 RPL36A LMF2 NOSIP IGLL5 YWHAH NOP9 TDRD3 RPL5 PECR SUN2 C6orf47 MPHOSPH6 MTHFD1L MRPS5 NDUFS3 MYCBP EPB41L5 SRRT PRDX6 ESS2 ABHD12 H4C1 FRG1 TCOF1 YWHAE RALY TAF15 FXR1 RBM34 TRIM28 RBM15 RPS20 PRKD2 TMA16 HNRNPF ATXN10 RPLP0 IGF2BP3 RALA ARGLU1 HSPA1A HSPB1 BRD1 RSRC2 H2BC13 PEX16 RPS27 POLRMT HMGN4 DHRS2 DHX15 PHF10 SRSF9 QPCTL KRT1 ILF3 SKI LRPPRC BAG2 XPO1 HNRNPUL1 NUDC TASOR CDC42 DDX1 ASB1 TPM4 MSN MCM5 NAP1L4 C4A FTSJ3 ZNF277 LPCAT1 NHP2 TFIP11 PRRC2C MBNL1 CCDC86 HMG20A HBB PTDSS1 RPL37A BCL11B ASPHD1 PTGES2 EIF2S3 PFKP SON GSTP1 FGB NXF1 ABHD16A SUMO3 EDC4 LARP4B SUPT6H DNAJA1 ARID2 AAAS EXOSC5 MYL6 CPSF4 RBM39 RSL1D1 SERF2 SP3 MRPL15 GPX4 CPSF2 HJURP PRPF3 OPA1 HNRNPU ALDOA KLF10 HSDL1 HSPA5 RPL38 NPM1 ATP5MF ZC3HAV1 GADD45GIP1 HNRNPD TAF5L PISD SCAF11 MOGS SELENOH RBM14 MRPL11 ZGPAT FECH PPM1B CHCHD1 SP2 PRICKLE3 TSLIG3B EIF4G2 HMGB3 KCNAB2 SREK1IP1 ITIH4 FAM120A NDUFA9 HSD17B12 RUVBL1 PLK1 CDC73 CKAP2 ARL6IP4 PLBD2 CETN2 H1-4 DIDO1 PRPF31 FEN1 LEF1 FMR1 DEK NTHL1 RPL35 GNPAT RBM26 RBM28 SLC27A4 TRMT10C SASH3 HNRNPA2B1 ZNF24 DDX6 SUPT20H TEDC1 FBL ISG15 TIMM44 DDX18 H1-10 EIF3H MRPS7 WDR12 MTPAP H1-0 YTHDC1 NAT14 HNRNPA1 MYD88 ELAVL1 PCBP2 YY1 BOLA2 OPA3 RPS10 MRPS34 EIF2AK2 FYTTD1 NOM1 PHGDH MRPL51 MTREX SNRPD3 RPL13 FAM76B CCT8 HNRNPH1 FIP1L1 SRP14 STRBP FBXW11 MARS1 RPL15 ZNF598 LYL1 GALNT6 ARHGEF1 TOP3B UBAP2L TUBA4A PBRM1 GMFG CPOX H2BC11 SARNP SLC25A5 GNL3L RPS29 XRN2 PLRG1 THOC3 PIMREG CHMP5 TUBB PPFIBP1 HNRNPM PHF14 TRIM21 RTCB SMARCD2 HNRNPUL2 CHLSN EME1 RPS8 NOB1 RNF220 SRP19 RPSA2 CKAP5 MICOS13 NDUFB4 DIPK2A BAZ1B RFC5 EEF1E1 SRRM1 UBE2L5 RER1 SMARCC2 COX6C HLTF ZNF706 NCAPH CD4 TP53RK KAT2A MRPS27 RPS9 RPS18 CPT1A CSN2 SCAF8 TAF4 RPS24 ZFC3H1 RPL37 RPS28 ZRANB2 SNW1 RIOX1 FRAT1 YTHDC2 DHTKD1 HUWE1 MRPS17 AMBRA1 FAM76A TRMT112 LYAR RPL10 RNPS1 ENY2 ACTB GTPBP4 RPAIN PIKFYVE HAT1 UBR5 POLR2B CACTIN SSB IL16 THOC5 ZC3H11B RING1 POLDIP3 YBX2 FXR2 SNRPD2 PSRC1 EIF4B LARP1 ERH TASOR2 NOP2 CTCF DECR1 CIB1 B3GALT6 EIF3L EIF4E PGS1 KEAP1 ZNHIT2 USP10 G3BP1 CISD3 RPS21 ALKBH5 PPP6R1 RPLP1 TAF10 MOB4 PHKA2 PPIG TOP1 HERC5 DDX24 KRT80 TBL3 HADHA KDM1A UBE2I SF3B1 EEF1B2 NCBP1 HP1BP3 MBOAT7 SRSF11 C19orf53 DYNLL1 JUP CMAS EXOSC6 RECQL4 RNGTT IQCB1 INTS6 CDK12 RPL8 RPL36 ATXN7 ATXN2L TIMM29 TSR1 RPL22L1 CBX4 APMAP EIF5A TUBB3 PRKRA SART1 TXN RPL27A SOSTDC1 DGKE NTPCR HPRT1 RBMX RSRC1 SLIRP VEZF1 ANXA1 ATAD3A RRP7A ACTL6A SRPK1 NQO2 CBLN1 SUGP2 GAPDH RPA1 FAR2 U2AF1 MRPL12 DDA1 MDN1 GATAD2B JRK NDUFS8 HMGB2 TOP2A PTPRCAP MTDH PRDX1 RPS4X ECT2 RPL23A TAMM41 SMARCD1 DHX35 BUD23 FASTKD5 TAF6L KRT78 MAGED2 RAE1 RPN1 C3 ZMYM6 TBC1D10A YWHAZ HNRNPL BRIX1 NUDT16L1 SF3B3 CENATAC MRPL17 MRPL37 DTWD2 PRC1 SCAND1 TMC8 RPS13 RUNX1 FAF1 SRP68 H3C1 RPS14 SLTM RPL14 MLF2 MARK3 DHX30 ELOC RNF2 SAFB2 RPS7 MAP4 MRPL50 DMAC2 NUS1 IGLL1 YTHDF1 RPF2 ZNF106 CWC25 MICU1 TFAM DDRGK1 MARCKSL1 ZNF638 EIF4A3 BCLAF1 ACSL4 CCDC8 ARHGEF2 HASPIN EMD LYZ FADS1 CCDC88A GRN UBTF RPL27 RRBP1 TFB1M RPS2 PRMT1 CDK13 NUMA1 COIL CHTOP KRT14 H2BC12 THOC1 RBM22 PPIA STK26 DDX27 KPNA2 SMU1 SF1 CDK9 RPL19 EXOSC10 ZNF143 RFC2 PWP1 RPL35A DAZAP1 HRNR DHCR24 SUPT16H EIF6 P4HB HNRNPA0 NDC1 SRSF2 GALNT2 POLGARF RPS6 DDX46 ZCCHC17 DAXX KRT72 GRAMD4 NME1 PSPC1 ESF1 FUS TFPT CEP170 RPS12 KIF22 PPM1M ENO1 RPL4 NKX2-5 GIMAP1 PELO UQCC1 MAGOHB IK PABPC4 RPS19 SCO1 CHD6 MCM3 KIF18B HNRNPAB IQGAP1 MIDEAS KIF20A UBA1 SERBP1 ZNF740 CDKN2AIP GPATCH8 NDUFAF4 HADHB KAT7 EIF2S1 ZCCHC9 YME1L1 NOP16 RRP12 GPI PIGT CHD3 G3BP2 LUC7L2 NPW RRP1B CAPZA1 PAK1IP1 CALML5 KRT6A TMCO1 RPL31 RPL13A ZFHX4 ZC3H13 CDC5L SLC25A4 FMC1 PABPN1 YWHAQ PLG SAP18 ZNF800 TM4SF4 DCD HNRNPR TRA2B TAOK2 KHDRBS1 SCO2 YBX3 EEF1A1 NAT10 RPL18 HCFC1 PFN1 ZC3H14 FOXRED1 PRPF40A CCDC59 PDIA3 MRPL3 NOL7 MATR3 DPF2 DNTTIP1 HSP90AB1 TPX2 PRPF6 TF ATXN2 FAM133B DDX51 THOC6 SLX9 MAZ ITK PRDX2 LETMD1 NUDT21 CCNK NME4 PKM SLU7 GPATCH4 CAMK2G ZIC2 UTP3 NOP56 PHF3 RPL11 PTCD1 LSM14A CRIP1 RBX1 CTBP2 FDFT1 RXRB DDX28 TAGLN2 CSNK1A1 ARHGAP23 SH2D1A ALB STK38 PNN SMARCA4 RPS5 HMGB1 SF3A2 HSPD1 RPS25 RBBP4 GCDH NKAPD1 KLF16 OTUD4 KHSRP DDX55 PRP4K TUFM RPS23 MTA2 GNL3 ZAP70 TUBB4B C19orf47 SRSF6 PARP1 EPRS1 SMARCA5 FARSA PHKA1 RNF169 PHRF1 SERPINB12 PRPF19 DDB1 RPS3A DHRS4 ZBED3 NDUFAF3 PTPN11 PUF60 MKI67 RNMT KIF1C SNRPE CENPV WTAP ZNF644 RAC2 KIF11 MRPS22 HSPA9 RRP15 ZNF316 CETN3 HMGA1 HNRNPC YBX1 SCAF1 PPHLN1 KLF13 ZNHIT6 FAR1 EXOSC9 RPL9 CMSS1 GTSF1 IFI16 EXOSC8 GIGYF2 NKAP SPRR1B SNU13 DDX41 EIF4E2 KIFC1 GTF2I THOC2 NCBP2AS2 ZC3HAV1L TRAF4 CSRP1 SRSF3 HNRNPH3 TBCB TRAF3IP3 AGK RPL34 HSP90AA1 CSNK2B TOE1 PPP2R2A RFC4 THYN1 RPS16 KRT16 EIF4G1 RANBP1 KRT17 TADA1 ARHGAP30 NUFIP2 FUT4 UQCRQ HMGN3 DDX5 DHX9 EBNA1BP2 H2AC11 AKR7A2 SRRM2 PPOX RPL7A ELOA MT1X ZNF213 ABT1 DDHD1 DPM1 LARP4 PSMD1 LSM12 KRT9 NDUFS7 PHF6 PDCD4 DNAJC9 NIP7 DDX21 SNRPA MRPL38 BUB3 SRSF1 TOP2B EFTUD2 CEBPZ NDUFS2 DCK MPG RPN2 H1-2 MEN1 PTGES3 DHX8 COXFA4 ERGIC1 CAPRIN1 ADAR DHX36 LUC7L RPL6 SNRNP27 MTHFD1 IKZF1 PPP1R35 RPL32 RAB8A CCDC124 RRP36 PRPF8 EIF3I PPAN AKAP8L RBM6 MT2A DDOST EEF1G MRM3 ELOB ATP5MC1 DDX50 SAFB NOP14 RFC1 RBM3 PCBP1 SP1 UQCRHL ABCF1 SF3B2 POLR2A CBFB ACOX1 RPS27A CARHSP1 FGFR1OP2 YWHAG KRT5 MICU2 FGG LSG1 HSPA8 STRIP1 RRP1 MPHOSPH10 RTRAF ZBTB11 TRIR EIF4ENIF1 ZBTB21 TMEM109 DIMT1 MRPL16 WDR33 LEMD2 RACK1 HNRNPK CFL1 LSM14B U2SURP SMARCC1 XTBD1 HP PRMT5 FIZ1 TRRAP LSM6 STRN ZNF574 RNF114 PPP1R10 SRP72 HNRNPCL3 ATAD2 DNAJC19 PTPMT1 POLR2E SF3B6 TOMM20 GART PRRC2B CDC40 UPF1 USP7 SNRNP70 MRPL57 WDR5 CDK17 RAN GNL2 NUCLEOLIN COL1A1 RP9 PGAM5 PIP4P1 RPL30 CORO1A ZC3H15 RPL3 MAGEB1 GMPS SNRNP200 ALYREF DDX17 SLC25A3 KCNS1 KRT3 DSTN PHF5A UBE2N TRIP12 CBLL1 RPL36AL CNBP RPL29 PRRC2A SGPL1 EIF3CL TXNDC12 RPL23 EIF3D RBFA SETD9 ZNF512 MTPN MAT2A RPL22 RPS3 ATP5MK BAZ1A ETS1 SNRPB2 UBAP2 RPS17 MARK2 RAP1B KIF5B ACSL3 CHIA SENP2 BRI3BP RPS15 RPL21

Column: jci-136-187998-s163.xlsx-Figure_S12A-subtype
Genes (11): TAL1 NUP214 NUP98 TLX3 NKX2-1 SPI1 BCL11B TLX1 KMT2A NKX2-5 MLLT10

Column: jci-136-187998-s163.xlsx-Figure_S17A-Gene; jci-136-187998-s163.xlsx-Figure_S17B-Gene
Genes (71): ZNF724 NKX2-5 TFAM HNRNPA3 LEF1 MECP2 HNRNPU RTF1 SP2 PCNA BCLAF1 ZNF146 H1-5 CTCF SRSF5 CEBPB FBL NAIF1 RUNX1 SET HDGFL2 SUB1 NPM1 BCAS2 SRSF2 ZNF608 GATA3 RBM14 CENPV SRSF3 THAP1 LDB1 H1-0 BAZ1B TCF12 ZBED5 GATA2 HMGB1 SRSF6 H1-3 RUNX3 SMARCC1 BANP NOC2L BRD2 ANP32E MSL2 CBFB RAN DEK CBX3 CEBPG H1-4 YY1 HMGB2 ZNF66 PSIP1 ANP32B SRSF1 RRP1B NUCKS1 ETS1 HSPA8 H1-2 POLR1G ZNF644 TCF3 SNRPA SARNP TOP1 WBP11

Column: jci-136-187998-s163.xlsx-Figure_S17C-Gene
Genes (181): DDX46 ZNF608 HDGF RUNX1 USF1 BAZ1B IWS1 POLR1G TRERF1 ELF1 SNRPD2 SUPT16H ZNF512B CBFA2T2 HDGFL3 UBTF ZNF724 MYBBP1A WBP11 NKX2-5 HNRNPL SMARCA4 WDR5 TCF3 SNRNP27 BCOR RBM14 BCAS2 H1-4 SUPT5H SP2 YY1 RBPJ SRSF4 KDM4B PURB ETV6 ETS1 SRSF7 LDB1 NUCKS1 SNRPA PSIP1 PHF6 BEND3 FBLL1 BRD2 NFIA GATA2 GFI1 CTR9 VEZF1 GTF2IRD1 H1-3 CEBPA HNRNPM PRPF19 PAF1 CREB1 ZNF146 TFAP4 NFKB1 POLR1A DDX3X SRSF11 MYB MYC TCF4 NPM1 RBM5 BRD3 ZNF384 DNMT1 APEX1 FBL SRSF2 BAHCC1 LEF1 CBFA2T3 SET SARNP PCBP2 ZNF768 HMGB1 ANP32A CEBPB PHF5A RAN KDM2B H3-3B H2AX SNRPB NSD3 NOC2L LBR H1-2 CBFB DEK ZNF276 ZBED5 DDX5 LIN28B MBD4 MCM2 HNRNPR CENPV TOP1 DIDO1 MSL2 NAIF1 NSD2 HSPA8 SMARCC1 H1-0 ZNF143 SF3B1 THRAP3 POLR1E VPS72 ZNF66 HNRNPA3 SUB1 MAX AHCTF1 PHC2 IKZF2 CWC22 SRSF5 RUNX3 ANP32E XPC GATA3 ZNF644 PCNA ANP32B EHMT1 THYN1 HNRNPD HMGB2 RTF1 BANP CBX5 U2AF2 HNRNPA2B1 SRSF6 TFAM H1-10 HNRNPK HNRNPU IKZF1 MDN1 KAT8 CTCF MECP2 RRP1B HDGFL2 HMGA1 CEBPG SNRNP70 H1-5 SPEN RBBP4 DDX39B SRSF3 MIDEAS RIF1 THAP1 TCF12 KDM1A BCLAF1 ZKSCAN8 SAP18 PCBP1 ZNF292 CBX3 SRSF1 SNRPD3 ZNF281 RCOR1 GLYR1 ALYREF

Column: jci-136-187998-s163.xlsx-Figure_S17D-Gene; jci-136-187998-s163.xlsx-Figure_S17E-Gene
Genes (60): ALYREF SMARCC1 HNRNPD ARID2 ZFHX4 YBX1 YBX3 YY1 SMARCA4 TAF12 TCF20 HSPA8 ZNF644 IKZF1 HCFC1 CHTOP ZIC2 RALY POLR2A CBFB ZNF574 VEZF1 PHF5A SP1 ABT1 MTA2 MEN1 ELAVL1 ZNF408 DPF2 TAF15 AKAP8 SRRT KLF10 ZNF768 MAZ PABPN1 ZNF316 SNRNP70 HNRNPU ZFP91 GATAD2B RUNX1 PHF14 RUVBL1 NCBP1 CBX4 SMARCC2 RBBP4 ETS1 SP2 CHD4 FBL POLR2B ATAD2 ZNF740 HNRNPA2B1 SMARCD2 HNRNPL PBRM1

Column: jci-136-187998-s163.xlsx-Figure_S17F-Gene
Genes (174): AKAP8 MYCBP PHF14 ATAD2 SP3 PUF60 RPF2 TFIP11 ZNF512B ZIC2 U2AF1 AAAS EFTUD2 PRPF40A PRPF31 TFPT SNRPE HJURP SP1 SON RNF2 U2SURP SMARCA5 TRIM21 NXF1 JRK PABPN1 EIF4E POLDIP3 POLR2B NDC1 ZNF316 GATAD2B PRPF8 MACROH2A1 SMARCC2 DDX3X ZNF512 SRSF3 ARID1A CPSF2 H1-4 CAD THOC1 MEN1 NUDT21 CHTOP THOC2 POLR2A HCFC1 AKAP8L CDK9 TAF12 ELOA SF1 HNRNPL MTA2 CCAR2 ZGPAT YY1 BRD1 CBFB SNRPA CCNK RXRB WDR33 ELAVL1 ZNF768 SNRNP27 HNRNPD SP2 NUP153 NAT14 ALYREF KLF16 SRRT SMARCD2 RBBP4 KLF10 HNRNPA1 PBRM1 HNRNPC CHD3 SF3A2 PRPF3 DHX9 RBM22 HSPA1A ZNF281 MAZ MIDEAS CPSF1 YBX3 ZBTB11 SRSF11 MAGOHB HNRNPK ZFP91 FXR2 SMARCA4 SUPT7L BCL11B ETS1 HSPA9 JUP SUPT6H H3-3A SMARCC1 TCF20 VEZF1 IKZF1 CHD4 HNRNPR TFAM RUNX1 PHF5A WDR5 HMG20A HNRNPH1 ABT1 EHMT2 ACTL6A HNRNPA0 SLU7 HSPA8 KLF13 KDM1A THOC5 PCBP2 SF3B6 FBL NCBP1 DDX5 TRRAP ENY2 ZNF644 SRSF7 ZNF24 SNRNP70 HNRNPF PML POLR2E ZNF408 POLRMT DIDO1 ZNF740 PWP1 RALY YBX1 TRA2B PHC2 TAF4 SNRNP200 ATXN7 ZFHX4 NKX2-5 RNGTT SNRPD3 HNRNPU ARID2 RAE1 CWC25 RAN RREB1 RUVBL1 HNRNPA2B1 DEK KAT2A ZNF598 CBX4 DPF2 TRIM28 TAF15 ZNF574
